Paper: PMC11733231
Source: Rummagene, which extracts columns of genes from supplementary tables. Genes are given as human symbols even where the study used another organism, and not in the table's order.

Column: 41598_2025_85229_MOESM1_ESM.xlsx-Table_S4_t-Test_Proteomics-Analyte; 41598_2025_85229_MOESM1_ESM.xlsx-Table_S5_SW-Test_Proteomics-Analyte; 41598_2025_85229_MOESM1_ESM.xlsx-Table_S6_Levene-Test_Proteomics-Analyte
Genes (138): CDCP1 CKAP4 MGMT CD244 CXCL9 DFFA CD8A PON2 CAPG LAMP3 ITM2A CALCA YES1 CD83 DCBLD2 PDGFC FGR MASP1 CLEC7A PPP1R9B NCF2 GALNT10 CXCL5 CLEC4G PRDX1 PTN STAMBP PVALB ENTPD6 IL12B CX3CL1 CA14 VEGFA DSG4 HEXIM1 CCL8 CXADR S100A12 OSM CLEC4A PIK3AP1 FAM3B NUCB2 CCL3 ITGB6 BAMBI KRT19 CST5 TNF CLEC4D CD40 CXCL10 BTN3A2 DNER BACH1 TNFSF14 CNTN2 CCL13 NPPC FGF19 IL7 KITLG CD274 MMP10 CXCL11 STC1 HNMT TRIM21 CCL25 ADA CD5 IL18 HSD11B1 CD6 ENAH CCL11 NBN HAVCR1 DCTN1 PLXNA4 HCLS1 LILRB4 LIFR CCL2 PTH1R IL10RB AMN LY75 TNFRSF11B MAP4K5 PLIN1 CDSN GLB1 CSF1 IL10 CLEC4C ST3GAL1 BID PGF CCL20 CCL28 INPPL1 CLEC1A TNFRSF9 CCL23 CCL4 IL17C FOXO1 TNFSF10 TMPRSS15 LAT2 IFNLR1 EIF4G1 TOP2B KLRD1 CXCL6 PRDX5 TPSAB1 TRAF2 FCRL6 MILR1 TNFSF12 NCR1 CCL19 AREG CXCL1 CXCL8 TNFSF11 AXIN1 BANK1 LAG3 STX8 CA12 TGFA LTA IFNG HGF EGFL7
